Gene lists read by software from the paper's tables and supplementary files (Rummagene). Names were converted to human gene symbols, whatever the organism studied; row order is not kept.

Genes (1822): AACS, AARS1, ABCA13, ABCA3, ABCC1, ABCC10, ABCC5, ABHD17C, ABLIM2, ABTB2, ACADVL, ACKR3, ACOT11, ACOT7, ACTB, ACTN4, ACTR2, ACTRT3, ACVR1B, ACVR2B, ACY1, ADA, ADAM12, ADAM15, ADAM22, ADAM23, ADAM9, ADAMTS1, ADAMTS17, ADAMTS2, ADAMTS4, ADAMTS7, ADARB2, ADCY6, ADD3, ADM, ADNP2, AEBP1, AFAP1, AFMID, AGAP1, AGBL5, AGO2, AGPAT3, AGRN, AHCY, AIF1L, AIMP2, AJUBA, AK8, AKT1S1, ALDH1L2, ALDH2, ALPK1, ALPK3, AMER1, AMH, AMOTL1, ANAPC5, ANAPC7, ANGPT2, ANGPTL2, ANK3, ANKEF1, ANKH, ANKLE2, ANKRD13B, ANKRD17, ANKRD22, ANKRD23, ANKRD33B, ANKRD6, ANKRD65, ANKRD9, ANKS1A, ANLN, ANO1, ANO4, ANO6, ANXA4, ANXA5, AOPEP, AP1S1, AP2A1, AP5B1, APH1A, APLN, APOC2, APOL3, AQP3, ARF3, ARHGAP21, ARHGAP23, ARHGAP26, ARHGAP28, ARHGAP8, ARHGEF10, ARHGEF11, ARHGEF18, ARHGEF2, ARHGEF28, ARHGEF3, ARID2, ARK2C, ARL6IP6, ARNT2, ARPC3, ASAH1, ASB9, ASCL4, ASF1B, ASPH, ASPN, ATF3, ATF5, ATG4B, ATG4D, ATL2, ATN1, ATP11B, ATP1B1, ATP2A2, ATP2B4, ATP2C1, ATP6AP1, ATP6V0D1, ATP6V1C2, ATP6V1H, ATRN, ATXN10, ATXN2L, AURKB, AUTS2, AXL, AZGP1, AZIN1, B3GALNT2, B4GALNT4, B4GALT2, B4GALT6, BAG6, BAIAP2L1, BAMBI, BCAM, BCAP31, BCAT2, BCKDHA, BCL2L12, BCL2L13, BCL2L14, BCL3, BCL7A, BCL9, BDKRB2, BEND3, BEST2, BHLHE40, BID, BIK, BIRC5, BLCAP, BLZF1, BMAL2, BMP1, BMP2, BMP8A, BOLA3, BPNT1, BRCA1, BRI3, BRI3BP, BRIP1, BTBD6, BTG3, BTN2A2, C11orf96, C1QTNF1, C1QTNF6, C1orf74, C20orf96, C2CD2, C3orf80, C4orf46, C6orf141, CABLES1, CACHD1, CACNA2D1, CACYBP, CAD, CADPS2, CALD1, CALR, CALU, CAMKK1, CAMSAP2, CAMSAP3, CAMTA1, CANT1, CANX, CAV2, CBLC, CBX2, CBX4, CBX8, CC2D1A, CCDC112, CCDC24, CCDC28B, CCDC85C, CCL1, CCL2, CCL20, CCL3, CCL8, CCN1, CCNA2, CCNB1, CCNB2, CCND1, CCND2, CCNE2, CCNF, CCNH, CCNL2, CCPG1, CCT6A, CCZ1, CD177, CD274, CD276, CD44, CD52, CD63, CDC25A, CDC42EP2, CDC42EP4, CDC6, CDCA2, CDCA3, CDCA7, CDCA8, CDCP1, CDH3, CDIN1, CDK1, CDK13, CDK18, CDK19, CDK2AP1, CDK4, CDK5, CDKN1A, CDKN2C, CDON, CEACAM19, CEBPB, CELSR2, CENPB, CENPF, CENPM, CENPO, CENPP, CEP152, CEP250, CEP55, CEP72, CFL1, CHAF1A, CHAF1B, CHCHD6, CHD6, CHD8, CHDH, CHEK2, CHI3L1, CHMP3, CHMP4C, CHRNA7, CHST3, CIC, CIITA, CIRBP, CIT, CKAP2L, CKS1B, CKS2, CLASP1, CLDN1, CLDN4, CLEC5A, CLIP1, CLIP2, CLN8, CLPTM1L, CLSTN1, CLUH, CMAS, CMPK2, CNIH3, CNKSR3, CNN3, CNOT12, CNOT2, CNOT4, CNOT6L, CNOT7, CNTN1, CNTN4, CNTNAP2, COA1, COA4, COG4, COL11A1, COL12A1, COL15A1, COL16A1, COL17A1, COL18A1, COL1A1, COL1A2, COL22A1, COL27A1, COL3A1, COL4A1, COL4A2, COL4A5, COL5A1, COL5A2, COL5A3, COL6A1, COL6A2, COL6A3, COL6A6, COL7A1, COL8A1, COLGALT1, COMT, COMTD1, COPS4, COPS5, COPS7A, CORO2A, COX6C, COXFA4L2, CPNE4, CPSF4, CPT1A, CRB2, CREG1, CRELD1, CRIM1, CRISPLD2, CROT, CS, CSE1L, CSF1, CSNK1A1, CSNK1E, CSNK2A1, CSNK2B, CSPG4, CSRP1, CSTA, CTDSPL, CTDSPL2, CTHRC1, CTIF, CTNNB1, CTNND1, CTPS1, CTPS2, CTTN, CUL4A, CXADR, CXCL10, CXCL11, CXCL14, CXCL2, CXCL3, CXCL9, CYB561, CYP27C1, CYP3A5, CYTH2, DAB2IP, DAG1, DAPK1, DARS1, DBN1, DCAKD, DCP1B, DCTD, DCTN2, DDB2, DDR1, DDX11, DENND1A, DENND2B, DEPDC1B, DGAT2, DHX33, DHX37, DIABLO, DIAPH2, DIAPH3, DIDO1, DIS3L2, DKC1, DKK1, DKK3, DLG5, DLGAP4, DLK2, DLX5, DLX6, DMD, DMPK, DMRTA2, DMWD, DNA2, DNAH17, DNAJB1, DNAJB14, DNAJB6, DNAJC11, DNM2, DNMT1, DNMT3A, DNPEP, DOCK1, DOCK4, DOCK6, DPEP1, DPP3, DPP9, DRAM1, DSC3, DSCC1, DSG2, DSG3, DSP, DST, DTL, DTX2, DUSP14, DUSP4, DVL2, DYNC1H1, DYNLL1, DYRK3, E2F1, E2F2, E2F7, E2F8, EARS2, EBPL, ECM2, ECT2, EDARADD, EDN1, EFNA1, EFNB1, EFNB2, EFS, EFTUD2, EGFLAM, EGFR, EHF, EHHADH, EI24, EIF1AX, EIF2AK1, EIF4A2, EIF4E3, EIF4EBP1, EIF4G1, EIF4G2, EIF5A, ELF1, ELF3, ELN, EML3, EMP2, EMX1, EN2, ENC1, ENO1, ENPEP, ENPP6, ENSA, ENTREP3, EPB41, EPB41L2, EPB41L3, EPHA4, EPHB2, EPHB4, EPHX2, EPN2, ERBB2, ERC1, ERRFI1, ESCO2, ESM1, ESPL1, ESPN, ESR1, ESRP1, ESRRG, ETF1, ETV6, EVA1A, EVPL, EXO1, EXOC3L4, EXT1, EYA2, EZH2, F11R, F2R, F2RL2, FAABTP, FAHD2A, FAM135A, FAM13A, FAM168A, FAM171A1, FAM20B, FAM20C, FAM222A, FAM53C, FAM89B, FANCA, FANCC, FANCI, FAS, FASTK, FASTKD2, FAT1, FAT2, FAXC, FBN1, FBRSL1, FBXL5, FBXO27, FBXO39, FBXO44, FCER1G, FCGR3A, FCGR3B, FDFT1, FERMT1, FGD1, FGD6, FGF1, FGFR3, FHIP1A, FHIP2B, FHOD3, FIRRM, FJX1, FKBP1A, FKBP4, FKBP5, FKBP9, FLAD1, FLII, FMNL2, FMNL3, FN1, FNBP1, FNBP1L, FNDC3B, FNTB, FOS, FOSL1, FOSL2, FOXC1, FOXC2, FOXD3, FOXK1, FOXM1, FOXN1, FOXO6, FOXP3, FOXP4, FOXQ1, FOXRED2, FRAS1, FRK, FRMD4A, FRRS1, FRS2, FSBP, FSCN1, FST, FSTL3, FSTL4, FXR1, FXYD2, FXYD3, FZD1, FZD6, FZD7, FZD8, GABBR1, GABBR2, GABPB1, GABRB3, GAD1, GADD45A, GADD45B, GADD45G, GAK, GALNT18, GALNT2, GAPDH, GART, GAS1, GAS2L1, GATA6, GBA1, GBF1, GCNT1, GDE1, GFPT2, GFUS, GGCT, GGT1, GINS1, GINS2, GINS3, GIT1, GIT2, GJA5, GJB3, GJB4, GLCE, GLS2, GMPS, GNA12, GNAS, GNAZ, GNB1L, GNB5, GNG2, GNPDA1, GOLGA8B, GOLPH3, GOPC, GPC1, GPI, GPR107, GPR155, GPR161, GPR39, GPR4, GPRIN1, GPSM1, GPSM2, GRB10, GRB2, GRB7, GREM1, GRHL2, GRHPR, GRIN2A, GRINA, GRIP1, GRM4, GSE1, GSS, GSTA4, GSTP1, GTF2F2, GTF2H3, GTF2I, GTF2IRD1, GTF3C4, GTPBP1, GUCD1, H1-5, H2AC12, H2AC16, H2AC17, H2AC18, H2AC4, H2BC17, H2BC5, H3-3A, H3-3B, H3C1, H3C10, H3C11, H3C14, H3C15, H3C2, H3C7, HADHA, HAPLN3, HARBI1, HBEGF, HCAR2, HCAR3, HDAC2, HDGF, HDLBP, HELLS, HELZ2, HFE, HIBCH, HIF1A, HIP1, HIVEP1, HK3, HLA-DMA, HLCS, HM13, HMG20B, HMGA2, HMGB2, HMGB3, HMX1, HNRNPAB, HNRNPDL, HNRNPF, HNRNPK, HNRNPU, HOMER1, HOMER3, HOOK2, HOXA10, HOXA13, HOXA3, HOXA4, HOXB13, HOXB7, HOXC4, HOXC5, HOXC6, HOXC8, HOXC9, HP1BP3, HR, HRAS, HS3ST4, HS6ST1, HSBP1, HSD17B8, HSD3B7, HSPA1B, HSPA4L, HSPB8, HSPD1, HSPE1, HSPG2, HTRA3, HYOU1, IARS1, IBSP, IBTK, ICA1, ICAM1, ICAM4, ICAM5, ICOSLG, ID2, IDH1, IDH2, IDH3B, IER5L, IFIT1, IFIT3, IFITM10, IFITM3, IFRD1, IGF2BP1, IGF2BP3, IGF2R, IGSF1, IGSF3, IGSF9B, IKZF2, IL15RA, IL17RB, IL1RN, IL23A, ILDR1, ILF3, IMPDH1, INHBA, INPP1, INSM1, INTS7, IPO11, IQGAP2, IQGAP3, IRF1, IRF6, IRX2, IRX3, ISL1, IST1, ITGA11, ITGA3, ITGA6, ITGAE, ITGAV, ITGB1BP1, ITGB4, ITGB5, ITGB6, ITGB8, ITPR3, JAG1, JAG2, JPH1, JUN, JUP, KANSL1L, KAT2A, KAT6A, KCNB2, KCNH2, KCNH3, KCNIP3, KCNK1, KCNMB4, KCNS3, KCTD1, KCTD3, KDELR1, KDELR2, KDM1A, KDM2B, KDM4A, KDM5B, KEAP1, KHDRBS1, KHSRP, KIAA1217, KIF11, KIF13A, KIF18A, KIF18B, KIF1B, KIF1C, KIF20A, KIF23, KIF26B, KIF2C, KIF4A, KIFC1, KIT, KITLG, KLC2, KLHL23, KLHL42, KLHL5, KLK11, KMT2C, KNOP1, KNTC1, KPNA1, KPNA2, KPNB1, KREMEN1, KREMEN2, KRT17, KRT36, KRT5, KRT7, KSR1, L3MBTL4, LAD1, LAMA3, LAMA4, LAMB3, LAMC1, LAMC3, LAMP2, LAMP3, LANCL1, LAPTM4B, LARP1B, LARP4, LARS1, LDB1, LDHA, LDLRAD2, LDLRAD3, LENG8, LENG9, LETM1, LETMD1, LGALS1, LGR4, LHX2, LIG1, LILRA6, LIMA1, LIMK2, LIN28B, LIN54, LMAN1, LMNB2, LOX, LOXL2, LPIN3, LPL, LRATD1, LRATD2, LRFN4, LRIG3, LRP1, LRP12, LRP4, LRP5, LRP6, LRPAP1, LRRC1, LRRCC1, LSP1, LTAP1, LTBP1, LTBP3, LTBR, LYPD6, LYSMD1, LZTS1, MACF1, MAD2L1, MAL2, MANEAL, MAP2K7, MAPK8IP2, MAPKBP1, MARK1, MARVELD1, MAST2, MAT2A, MAZ, MCC, MCCC2, MCM10, MDFI, MDH2, MDK, MECOM, MED13L, MEDAG, MEGF11, MELK, MEST, METTL1, METTL15, METTL9, MEX3A, MEX3D, MFAP2, MGAT1, MGAT4B, MICAL2, MICALL1, MICALL2, MICOS10, MIDN, MINK1, MLEC, MMP11, MMP13, MMP14, MMP3, MN1, MOCOS, MORC4, MOV10, MPP3, MPST, MPZL1, MRPL18, MRPL4, MRPL42, MRPL51, MRPS17, MSH5, MSH6, MSL1, MSRB3, MSX2, MT2A, MTA2, MTBP, MTCH2, MTFR1, MTHFD1, MTHFD2, MTIF2, MTMR12, MTX2, MXI1, MYB, MYBBP1A, MYBL2, MYCN, MYH9, MYO10, MYO19, MYO1B, MYO6, NAA25, NABP2, NACC1, NAGK, NAMPT, NAP1L1, NAP1L4, NARF, NARS1, NASP, NAV1, NAV2, NBEAL1, NCAPG, NCAPH, NCKAP1, NCKAP5L, NCOA3, NCOA6, NCOR2, NDOR1, NDRG1, NDRG2, NDUFB9, NDUFV1, NEDD1, NEDD4L, NEK2, NELFE, NET1, NEURL1B, NF1, NF2, NFE2L3, NFIB, NFIX, NFKBIA, NFYB, NFYC, NGFR, NHS, NHSL2, NHSL3, NID2, NINJ1, NIPSNAP1, NKTR, NLRC3, NME1, NME2, NME3, NME4, NOP2, NOP56, NOTCH1, NOTCH3, NPC1, NPEPL1, NPPC, NR2F6, NRARP, NREP, NRN1, NRSN2, NRXN1, NT5DC2, NTF3, NTM, NTN1, NTRK2, NUAK1, NUCLEOLIN, NUF2, NUP153, NUP42, NUP54, NUP98, NXN, NXT2, OGFOD3, OGFRL1, OIP5, OLA1, OLFM1, OLR1, ORAI2, ORAI3, OSBPL1A, OSBPL2, OSBPL5, OSGIN2, OVOL2, OXLD1, P2RY6, P4HB, PA2G4, PAAF1, PABPC4L, PACSIN3, PADI2, PADI3, PAK4, PALLD, PALM, PAN2, PAPLN, PAPPA, PAPSS2, PAQR4, PARD3B, PARD6G, PARP12, PARP9, PARPBP, PAWR, PAX9, PAXIP1, PBRM1, PBX1, PCBP2, PCDH17, PCSK6, PDE4D, PDE8B, PDGFA, PDGFRA, PDLIM4, PDLIM7, PDXDC1, PDZK1IP1, PEDS1, PELI1, PELP1, PEX19, PFKM, PGAM5, PGAP1, PGD, PGLYRP4, PGRMC1, PHACTR3, PHACTR4, PHB2, PHC1, PHF14, PHF21B, PHGDH, PHKA1, PHLDA3, PHLDB1, PHPT1, PICALM, PIGA, PIK3AP1, PIK3R2, PIK3R3, PILRA, PIM3, PITX1, PKDCC, PKMYT1, PKP1, PKP2, PKP3, PKP4, PLA2G3, PLAU, PLCB1, PLD1, PLEC, PLEKHG3, PLEKHG5, PLEKHH3, PLEKHM1, PLOD1, PLS3, PLSCR1, PLXNA1, PLXNA2, PLXNB1, PLXNB2, PMAIP1, PMEPA1, PML, PMP22, PMPCB, PNKP, PNPT1, PNRC1, PODXL, POFUT1, POGZ, POLE, POLR1A, POLR1G, POLR2H, POLR3E, POM121, POMGNT1, PON2, POSTN, PPARGC1B, PPAT, PPFIBP2, PPIF, PPM1F, PPP1R12A, PPP1R14C, PPP1R15A, PPP1R26, PPP2R1A, PPP2R2B, PPP2R2C, PPP2R2D, PPP2R5D, PPP4R4, PPRC1, PPT2, PRC1, PRCC, PRDM11, PRDX2, PRDX4, PRIMA1, PRKAR1B, PRLR, PRMT1, PRMT2, PRMT7, PRODH, PROM2, PRR12, PRR16, PRR5L, PRRG4, PRRX1, PRSS8, PSAT1, PSD4, PSMA2, PSMA4, PSMB2, PSMB9, PSMC3IP, PSMC4, PSMD1, PSMD11, PSMD12, PSMD14, PSMD2, PSME3IP1, PSPH, PSRC1, PSTPIP2, PTGFRN, PTGIR, PTGS2, PTK2B, PTK7, PTMA, PTMS, PTP4A2, PTPN12, PTPN13, PTPN14, PTPN2, PTPN3, PTPN9, PTPRF, PTPRK, PTPRQ, PTPRR, PTPRS, PTTG1, PUF60, PUS7, PXDN, QDPR, QNG1, RAB13, RAB27B, RAB34, RAB3D, RACGAP1, RAD23B, RAD54B, RAI14, RAN, RANBP1, RANBP17, RANBP3, RANGAP1, RAP1GAP, RAPGEF2, RAPGEF5, RAPGEFL1, RAPH1, RARG, RASAL2, RASD1, RASD2, RASGEF1B, RASSF4, RASSF6, RBBP7, RBBP8, RBFOX2, RBM19, RBM28, RBM39, RBM47, RCAN2, RCC2, RCE1, RCN1, RCN2, RCOR3, REEP4, REEP5, RELB, REPIN1, RETSAT, RFC5, RGPD5, RGS1, RGS3, RHBDD2, RHBDL1, RHBDL3, RHEB, RHOT1, RHPN1, RIC8A, RIMS2, RIPK4, RLIG1, RMI2, RNF144B, RNF145, RNF152, RNF19B, RNF207, RNF24, RNF38, RNF43, RNH1, RNPS1, RO60, ROBO1, RPL14, RPL28, RPP14, RPP30, RRM1, RRM2, RSAD2, RTKN, RTN4RL1, RUMY4, S100A16, SACK1B, SACK1D, SACK1F, SACK1G, SACM1L, SAMD10, SAMD12, SAMD4B, SAMD9L, SBDS, SBNO1, SBNO2, SCAMP5, SCARB1, SCARB2, SCD, SCD5, SCFD1, SCML2, SCNN1G, SCPEP1, SCRIB, SCRN3, SCUBE3, SDAD1, SDC1, SDC3, SDCCAG8, SEC24D, SEC61A2, SEH1L, SEMA3C, SEMA3E, SEMA3F, SEMA4A, SEMA4C, SEMA6A, SENP1, SEPTIN10, SERPINE1, SERPINH1, SET, SETX, SFRP1, SFRP2, SFRP4, SFXN1, SGIP1, SGK1, SH2D4A, SH3BP4, SH3PXD2A, SH3RF1, SH3RF2, SH3TC1, SHISA2, SHMT2, SHROOM3, SIGLEC1, SIK1, SIK3, SIM1, SIM2, SIMC1, SIPA1L3, SIX5, SKIC8, SKIL, SLBP, SLC10A3, SLC12A7, SLC16A1, SLC1A3, SLC1A5, SLC22A23, SLC25A23, SLC25A24, SLC25A29, SLC25A3, SLC25A5, SLC25A6, SLC28A3, SLC29A1, SLC2A4RG, SLC35B3, SLC35H1, SLC37A3, SLC39A11, SLC39A7, SLC44A1, SLC45A4, SLC5A3, SLC5A6, SLC6A9, SLC7A2, SLC7A5, SLCO1A2, SLK, SMAD1, SMAD5, SMAD6, SMARCA2, SMARCA4, SMARCE1, SMC4, SMCO4, SMO, SMTN, SMUG1, SNAI1, SNAI2, SNCG, SNRPC, SNRPD3, SNRPF, SNX16, SNX27, SNX4, SOCS1, SOD2, SORBS3, SORD, SOWAHC, SOX11, SOX12, SOX13, SOX2, SOX4, SOX6, SOX9, SP6, SPARC, SPATA13, SPATS2, SPATS2L, SPINK5, SPINT1, SPIRE1, SPP1, SPPL2A, SPPL3, SPR, SPRY4, SPSB4, SPTBN2, SRA1, SRBD1, SRC, SRD5A1, SREBF1, SRGAP3, SRRM1, SRRM2, SRSF10, SRSF7, SRSF9, SS18L1, SSBP3, SSH1, SSH3, SSTR2, ST13, ST6GAL1, ST7, STARD10, STARD13, STAT1, STAT5A, STC1, STC2, STEAP2, STEAP3, STIP1, STK25, STMN1, STOX2, STRN, STX4, STYXL1, SUCNR1, SULF1, SULF2, SUMO2, SUMO3, SUN2, SUV39H2, SVIL, SYDE2, SYNE2, SYNM, SYNPO2, TAF15, TAFA5, TAGLN2, TAMALIN, TANC1, TAOK2, TAP1, TAPBP, TARBP2, TBC1D14, TBC1D16, TBC1D17, TBC1D2, TBC1D7, TBCCD1, TBL3, TBX20, TBX3, TCEA2, TCERG1, TCF20, TCF7L1, TCHP, TCIRG1, TDRP, TEAD1, TEAD2, TEAD3, TECPR1, TET2, TFAP2A, TFAP2C, TFAP4, TFRC, TG, TGIF1, TGIF2, THBS2, THBS4, THOC3, THY1, TIA1, TIAM1, TIGD5, TIMELESS, TIMM13, TIMM17B, TIMM44, TIMM50, TIMMDC1, TJAP1, TJP2, TKT, TLCD3A, TLN2, TLR3, TLR5, TLX3, TM7SF3, TMC4, TMEM117, TMEM120B, TMEM132A, TMEM147, TMEM14A, TMEM151B, TMEM158, TMEM167A, TMEM237, TMEM40, TMEM51, TMEM54, TMEM63B, TMPO, TMTC2, TMTC3, TNFAIP3, TNFAIP6, TNFRSF10B, TNFRSF11A, TNFRSF12A, TNFRSF18, TNFRSF9, TNFSF10, TNFSF15, TNFSF18, TNFSF4, TNFSF9, TNIP1, TNNI2, TNPO2, TNRC6A, TNS4, TOMM40, TOP2A, TOR3A, TP53, TP63, TP73, TPBG, TPI1, TPP1, TPRN, TPST1, TRAF4, TRAF7, TRAPPC2, TRIB1, TRIM24, TRIM47, TRIO, TRMU, TROAP, TRPM4, TRPS1, TSEN15, TSEN34, TSLIG3A, TSPAN12, TSPAN17, TSPAN31, TSPEAR, TST, TTBK1, TTC3, TTC39C, TTF2, TTK, TTLL4, TTYH3, TUBA1A, TUBG1, TUSC3, TVP23C, TWF1, TXN, TXNL4A, TXNRD1, TXNRD2, TYK2, TYMS, UBAC1, UBALD1, UBAP1, UBAP2L, UBC, UBE2G1, UBE2H, UBE2T, UBE2V1, UBE3A, UBFD1, UBR5, UBTF, UBXN4, UCHL3, UCK2, ULK1, UNC5B, UNG, UNKL, UQCC2, UQCRQ, USO1, USP18, USP21, USP3, USP31, USP39, USP45, USP5, USP54, UXS1, VANGL2, VASH2, VCAN, VCL, VDAC1, VEGFA, VEZT, VGLL4, VHL, VPS8, VRK1, VSIG10, VSNL1, VTA1, VWDE, WARS1, WDHD1, WDR41, WDR45B, WDR48, WDR62, WDR77, WDR91, WEE1, WIPF2, WIZ, WNK2, WNT10A, WNT10B, WNT2, WNT3A, WNT4, WNT5A, WSB1, WTAP, WWC2, XAF1, XBP1, XPO1, XPO6, XPOT, XRCC5, XXYLT1, YAP1, YARS1, YBX3, YEATS2, YES1, YKT6, YTHDF3, YWHAQ, ZBED3, ZBTB35, ZBTB8A, ZC3H11A, ZC3H12C, ZC3H7B, ZDHHC9, ZEB2, ZFP64, ZHX3, ZIC2, ZIC5, ZMIZ2, ZMYND19, ZNF148, ZNF202, ZNF267, ZNF282, ZNF286A, ZNF3, ZNF367, ZNF385A, ZNF436, ZNF444, ZNF460, ZNF488, ZNF503, ZNF507, ZNF532, ZNF618, ZNF638, ZNF641, ZNF664, ZNF687, ZNF695, ZNF738, ZNRF3
Column: 12935_2020_1507_MOESM3_ESM.txt--Gene_Symbol
Caption: and mRNAs were included in the up-regulated and down-regulated lncRNA-miRNA-mRNA ceRNA networks respectively (Fig. **3**)  Additional file 3: Table S3. Details of the interactions of the up-regulated miRNAs and mRNAs

Genes (999): ABCA8, ABCB7, ABHD14B, ABHD6, ABI3BP, ABLIM1, ACAT2, ACSL6, ACTG1, ACTN1, ACTR10, ACVRL1, ADAM10, ADAM19, ADAMTSL1, ADARB1, ADAT1, ADCY5, ADD2, ADD3, ADH1B, ADORA2A, ADRA2A, AFF3, AGL, AKAP13, AKAP6, AKAP9, AKNA, AKT1, AKTIP, ALDH1L1, ALDOA, AMIGO1, ANKHD1-EIF4EBP3, ANKRD28, ANKRD44, ANKRD49, ANKRD55, ANTXR2, ANXA11, AOC3, AP1B1, AP1S2, AP4B1, APBA2, APBB1IP, APC, APH1B, AQP3, ARCN1, ARHGAP15, ARHGAP17, ARHGAP24, ARHGAP27, ARHGAP5, ARHGAP9, ARHGDIB, ARHGEF1, ARHGEF2, ARHGEF6, ARHGEF9, ARID4A, ARL10, ARL14EP, ARL8B, ARMC3, ARMC8, ARMCX3, ARNT, ARPC1B, ARPC5, ARRB2, ATF7IP, ATG12, ATG2B, ATM, ATP10D, ATP11B, ATP2A3, ATP2B1, ATP6V0D1, ATP8A1, ATPAF1, ATRNL1, ATXN1L, ATXN3, AUTS2, AZIN1, B4GALT2, BACE2, BACH2, BBIP1, BCL11B, BFAR, BHLHE40, BIN1, BIN2, BKGD, BLCAP, BLOC1S6, BMAL1, BNIP2, BPTF, BRD10, BRWD1, BSDC1, BTLA, BTN2A2, BZW1, C11orf24, C12orf42, C12orf76, C16orf54, C1R, C1orf115, C5AR2, C6orf120, CA5B, CABIN1, CACNA1I, CACNB1, CADM3, CALCOCO2, CALM1, CAMK2D, CAMK4, CAPN1, CAPN7, CAPS, CARD11, CASD1, CASP7, CBFA2T3, CBL, CBX7, CCDC126, CCDC69, CCDC93, CCL21, CCN2, CCNC, CCND3, CCNDBP1, CCNL2, CCNT2, CCR4, CCR7, CCT6A, CD180, CD200R1, CD207, CD22, CD28, CD4, CD40LG, CD5, CD52, CD53, CD6, CD69, CD81, CD82, CD96, CDC14A, CDC40, CDC42SE2, CDKL1, CDKN1B, CDKN2D, CELF2, CENPB, CEP250, CEP85L, CERT1, CHCHD10, CHMP4A, CHMP7, CHST2, CHURC1, CIB1, CLASP1, CLCF1, CLDN11, CLDND1, CLEC2D, CLIP1, CLK1, CLMN, CMIP, CMTM7, CNFN, CNIH1, CNN2, CNOT1, CNOT7, CNPY3, CNPY4, CNTRL, COA5, COBLL1, COCH, COL4A3, COLEC12, COMMD2, COMMD8, CR1, CRBN, CRCT1, CRLF3, CRTC3, CSK, CSNK1G3, CSNK2A1, CTBP1, CTCF, CTSH, CXCL12, CXCR5, CXXC5, CYB561A3, CYB561D1, CYFIP2, CYLD, CYP1B1, CYRIA, CYSLTR1, CYTH1, CYTIP, DBNDD1, DCAF17, DCAF7, DCK, DCLK1, DCP2, DDHD2, DDX5, DDX6, DENND1C, DEPDC5, DGCR2, DGKA, DGKD, DIABLO, DIAPH2, DIPK2A, DMXL1, DNAH9, DNAI1, DNAJA2, DNAJC10, DNAJC4, DNAL1, DNASE1L3, DNMT1, DNMT3A, DOCK10, DOCK2, DOCK8, DPAGT1, DRAM2, DRC12, DRC8, DTHD1, DUOX1, DUS2, DYNC1LI2, DYNLT1, DYRK2, DZIP1L, DZIP3, EBF1, ECHDC1, EDC3, EEF1A1, EEIG1, EFNB3, EFTUD2, EGR3, EHD1, EIF1B, EIF2AK1, EIF3L, EIF3M, ELAPOR2, ELF1, ELMO1, EML3, ENKD1, ENSA, EPB41, EPHA4, ERP29, ESD, ETS1, EVI2A, EVI2B, EXOSC3, EZR, F10, FABP4, FADS3, FAIM2, FAM107B, FAM13B, FAM13C, FAM167A, FAM174B, FAM204A, FAM76B, FAM78A, FAXDC2, FBLN7, FBXL15, FBXO2, FBXO38, FBXW7, FCGRT, FCHSD1, FCRL1, FGD3, FGD4, FGF7, FGFBP3, FGR, FHL1, FLI1, FLRT2, FLT3LG, FNBP1, FOXP1, FRMPD2, FUT8, FXR1, FXYD1, FXYD5, FYN, FYRD1, GALC, GAPT, GBA1, GDF10, GFRA1, GHDC, GIT1, GLG1, GMFG, GMIP, GNA13, GNB5, GNG7, GNPDA1, GOLGA8A, GOLT1B, GPATCH11, GPKOW, GPM6A, GPR162, GPR174, GPR183, GPR65, GPRIN3, GPX7, GRAMD4, GRAP2, GRIA4, GRSF1, GSTK1, GSTM3, GYPC, HACL2, HADHA, HDAC9, HECTD1, HERC3, HHEX, HIF1AN, HLA-DQA1, HLF, HMCES, HMG20B, HMGXB4, HNMT, HNRNPU, HOXC4, HPGD, HS3ST3B1, HSD17B11, HSDL2, HSPA9, HSPBAP1, HTRA1, HTT, HVCN1, HYCC1, ICAM3, ID3, IFT57, IGIP, IKBKG, IKZF1, IKZF5, IL16, IL18R1, IL2, IL33, IL5RA, IL7, IL7R, IMMP2L, INPP5A, INPP5D, INSIG1, IQSEC1, IQUB, IRF8, ITFG1, ITGA4, ITGA5, ITK, ITPA, ITPK1, ITPR1, JAK1, JAM3, JMJD6, KAT2B, KBTBD11, KDM4C, KHNYN, KIF21B, KIFC3, KLF12, KLF2, KLHDC2, KLHL36, KLHL5, KMO, KMT2E, KPNA5, KRT23, KRT4, KRT7, KRT78, L3HYPDH, L3MBTL3, LAMP3, LAMTOR3, LAPTM4A, LAPTM5, LAT, LBH, LCA5, LCK, LCP1, LDLRAP1, LEF1, LENG8, LHPP, LIMA1, LIMD2, LINGO3, LMO2, LONP2, LPAR1, LPIN2, LPXN, LRGUK, LRRC57, LRRK2, LRRN3, LSM10, LSP1, LTA, LTA4H, LTB, LTBP1, LY75-CD302, LY9, LYRM1, LYSET, M6PR, MAGEE1, MAL, MAMDC2, MAP1A, MAP2K1, MAP3K1, MAP3K11, MAP3K3, MAP4K2, MAP4K4, MAPRE2, MBD4, MBNL1, MBNL3, MBTPS1, MCOLN2, MDFIC, MDM4, MED7, MEF2A, MEF2C, MEOX2, METTL8, METTL9, MFGE8, MFNG, MFSD6, MGA, MGAT1, MGAT4A, MGST3, MIDEAS, MIOS, MNAT1, MOB3A, MPEG1, MPHOSPH8, MPZL2, MSH6, MSL2, MSL3, MTMR12, MTMR14, MTSS1, MUC16, MVB12B, MYEF2, MYLK, MYO19, MYO5A, NABP1, NAP1L1, NAP1L2, NAP1L3, NAT10, NCKAP1L, NCOA3, NDUFAB1, NEDD9, NEK10, NELL2, NFATC1, NFATC3, NGLY1, NHP2, NIN, NIPSNAP3B, NKTR, NLRP6, NMRK1, NOL7, NPAT, NPC2, NPEPPS, NR2F2, NUCB2, NUMA1, OCIAD1, OCLN, OFD1, OGFR, OGN, OPA1, OSBPL10, OSBPL2, OSBPL5, OSGEP, PACSIN1, PACSIN2, PAG1, PALM2AKAP2, PAPLN, PAPOLA, PARP11, PARP15, PAX5, PBX3, PCK2, PCM1, PCMT1, PCSK7, PDCD10, PDCD4, PDE7A, PDLIM2, PDZD4, PHEX, PHF1, PHF19, PHKB, PI3, PID1, PIGB, PIGR, PIK3AP1, PIK3C2B, PIK3CD, PIK3IP1, PIK3R1, PIP4K2A, PITPNC1, PKIG, PLCG2, PLCL2, PLEK, PLEKHA2, PLEKHB1, PLEKHG1, PLEKHH2, PLEKHO1, PMPCB, POGK, POLR1E, POMC, POU2AF1, POU2F2, POU6F1, PPL, PPM1B, PPM1K, PPP1R12A, PPP1R2, PPP1R21, PPP1R3E, PPP2R5C, PRCP, PRDM2, PRDM8, PRKACB, PRKCA, PRKCB, PRKCH, PRKCQ, PRKD3, PRMT2IP, PROM1, PROS1, PRPS2, PRR18, PRRC1, PSD4, PSIP1, PSMB9, PSMC6, PSME3IP1, PTGR3, PTK2B, PTN, PTP4A2, PTP4A3, PTPN18, PTPN4, PTPRF, PTPRK, PTPRM, PUM1, PXK, QTMAN, RAB13, RAB31, RAB39B, RAB8B, RALGPS2, RANGRF, RAP1A, RAPGEF2, RAPGEF6, RAPH1, RARA, RARG, RASA1, RASA2, RASGRF2, RASGRP3, RASSF5, RBFOX2, RBL2, RBM7, RBMS3, RBP5, RCAN2, RCSD1, REEP1, REPIN1, RERG, RESF1, REST, RFX2, RFX3, RGS14, RGS3, RHOA, RHOBTB2, RHOF, RHOH, RHOQ, RNASE1, RNASE7, RNASEL, RNF103-CHMP3, RNF13, RNF14, RNF144A, RNF166, RORC, RPL11, RPL14, RPL28, RPL29, RPP30, RPRD2, RPS6KA1, RPS6KA2, RPS6KA3, RPS6KA4, RPTN, RRP12, RRP7A, RSPO1, RSRC1, RTCB, RTN1, RYK, S1PR1, SAMHD1, SAR1A, SARM1, SASH3, SATB1, SCARF1, SCIMP, SCMH1, SCML4, SCN7A, SCO1, SCRN1, SCUBE2, SDAD1, SDCBP, SEC11A, SECISBP2L, SEL1L3, SENP2, SENP6, SENP7, SEPHS1, SEPTIN6, SEPTIN8, SEPTIN9, SERINC5, SESN3, SETBP1, SETD1B, SETD2, SETX, SF3A1, SFI1, SH2B2, SH2D3C, SH3BGRL2, SH3BP5, SH3KBP1, SHE, SIDT1, SIGLEC5, SIK3, SIPA1L1, SIRAL2, SIT1, SIVA1, SKAP1, SLAMF6, SLC10A3, SLC12A6, SLC14A1, SLC16A7, SLC1A5, SLC22A3, SLC25A53, SLC2A3, SLC36A4, SLC38A1, SLC39A10, SLC45A4, SLC4A7, SLC66A3, SLC7A7, SLC9A4, SLCO2B1, SMAD4, SMAP2, SMARCA5, SMDT1, SMIM14, SMIM7, SMPD3, SMUG1, SNRPD3, SNTA1, SNURF, SNX2, SNX22, SNX25, SORL1, SP140, SP4, SPATA6, SPHK2, SPINK7, SPMIP6, SPN, SPNS2, SPOCK2, SPTBN1, SRPX, ST3GAL1, ST3GAL5, ST6GAL1, ST6GALNAC6, ST8SIA4, STARD3, STIM1, STK10, STK17A, STK17B, STK39, STK4, STRBP, STS, STX4, STX7, STXBP5, SUN1, SUN2, SVEP1, SWAP70, SYNE1, SYNGR1, SYNRG, SYT15, SYTL2, TAB2, TACR1, TAGAP, TAOK3, TBC1D1, TBC1D10C, TBC1D14, TBC1D15, TBC1D22A, TBC1D24, TBL1X, TC2N, TCEAL1, TCEAL4, TCF12, TCF25, TCF3, TCF4, TCF7, TDP2, TEC, TFEB, TGFBR2, TGFBR3, THEMIS, TIMD4, TK2, TLE4, TLE5, TLR4, TLR9, TM2D3, TMBIM4, TMC8, TMCC3, TMED8, TMEM132C, TMEM154, TMEM161B, TMEM167A, TMEM170B, TMEM229B, TMEM243, TMEM255A, TMEM45B, TMEM50B, TMEM59, TMEM71, TMF1, TMPRSS4, TMSB4X, TNFAIP8, TNFRSF13C, TNFSF11, TNFSF12, TNFSF12-TNFSF13, TNFSF8, TOLLIP, TOMM40L, TOX, TPK1, TPM4, TPP2, TPPP3, TRAF5, TRAK1, TRAPPC2, TRAT1, TREML2, TRIB2, TRIM13, TRIM52, TRIOBP, TRMT13, TSPAN31, TSPAN33, TSPAN4, TSPYL1, TSPYL4, TTC39C, TTC7A, TTC9, TUBA1A, TXK, TXNRD2, UBA2, UBAC2, UBE2D2, UBE2Q2, UBE4A, UBP1, UBR1, UBR3, UBXN11, UBXN7, UCP2, UGCG, UGGT1, UHRF2, ULK3, UNC50, UPF3A, URI1, USP33, USP51, USP6NL, UTRN, VAMP2, VASP, VAV3, VEGFB, VIPR1, VPS13C, VPS35, VPS53, VTA1, VTCN1, VTI1A, WASF3, WDFY4, WDR1, WDR33, WDR75, WDTC1, WIPF1, WNT16, YIPF5, YPEL3, ZBTB20, ZC3H12D, ZC3H18, ZCWPW1, ZDHHC14, ZDHHC20, ZEB2, ZFAT, ZFP82, ZFPM2, ZFX, ZMYND8, ZNF19, ZNF345, ZNF397, ZNF439, ZNF487, ZNF518B, ZNF528, ZNF546, ZNF652, ZNF654, ZNF709, ZNF75A, ZNF75D, ZNF804A, ZNF831, ZNF865
Column: 12935_2020_1507_MOESM4_ESM.txt--Gene_Symbol
Caption: blue, red and green nodes represent miRNAs, lncRNAs, and miRNAs, respectively. Additional files 3, **4**  Additional file 4: Table S4. Details of the interactions of the down-regulated miRNAs and mRNAs

Genes (6): DNAH6, ENO1, FUBP1, SET, TMPO, UCK2
Column: 12935_2020_1507_MOESM1_ESM.docx-0-Gene_symbol
Caption: showed that 3664 mRNAs, 4068 lncRNAs, and 265 miRNAs were dissimilarly expressed (|logFC| ≥ **1**)  Additional file 1: Table S1. Functional roles of 10 differentially expressed lncRNAs shared among the three lncRNA datasets

Paper: PMC7448472
